Paper: PMC4735630
Gene lists read by software from the paper's tables and supplementary files (Rummagene). Names were converted to human gene symbols, whatever the organism studied; row order is not kept.

Column: main.nxml--Gene
Caption: was n = 4 to 5. Oligonucleotide sequences used for amplification are shown in **Table 1**  Mouse Primer Sets Used in Real-Time PCR AnalysisSDC1SDC2SDC3SDC4GPC1GPC2GPC3GPC4GPC5GPC6SELEGAPDH
Genes (12): GAPDH, GPC1, GPC2, GPC3, GPC4, GPC5, GPC6, SDC1, SDC2, SDC3, SDC4, SELE
